Paper: PMC9229021
Gene lists read by software from the paper's tables and supplementary files (Rummagene). Names were converted to human gene symbols, whatever the organism studied; row order is not kept.

Column: pharmaceutics-14-01283.nxml--Transporter
Caption: the HIRMAb or the TfRMAb, as recently reviewed [709], and these are listed in **Table 4**  IgG fusion proteins for blood–brain barrier delivery of biologicsLysosomal enzymeIDSSGSHNAGLUASAPPT1ASMHEXAGLB1NeurotrophinGDNFEPODecoy ReceptorTherapeutic antibodyBACE1 MAbα-synuclein MAb
Genes (5): FOLR1 SLC5A6 CD320 SLC19A3 SLC52A2

Column: pharmaceutics-14-01283.nxml--Class
Genes (10): EPO SGSH NAGLU ARSA GDNF PPT1 HEXA GLB1 IDS SMPD1
